Paper: PMC10135408 (part 1 of 4)
Source: Rummagene, which extracts columns of genes from supplementary tables. Genes are given as human symbols even where the study used another organism, and not in the table's order.

Column: peerj-11-15231-s002.xlsx-specific-gene-Brain
Caption: expressed genes (Fig. 2B and Table 2). Detailed sex-specific genes have been described in **Table S2**  Detained information about sex-specific genes and sex-biased genes identified between the sexes in the brain and liverBaseMean indicates the mean of normalized counts of all included samples. In the list of SBGs, positive and negative values indicate that genes are female-biased and male-biased, respectively. In the list of shared SBGs, 12 of them which have opposite expression patterns between the two tissues were shown in bold  Click here for additional data file
Genes (129): STRC SMIM24 FOLR1 F13B KRT20 TGM1 VNN1 FIGLA TMPRSS15 HOXB9 PRDM6 MSX2 FABP6 MEP1B RBP2 IL1RN SLC15A3 MUC17 RLN3 OR5K1 SLC5A12 SPDYA OC90 CYP1A2 EIF1AY P2RX3 NMUR1 TNNT3 SLC9C1 CYP1A1 KRT18 CCR9 DRGX ZG16 SI MYO1A CCL25 PTPRCAP SAA1 PIGR CCR10 PROC NPC1L1 BPIFA1 GBP1 ACER1 SLC5A1 MAT1A LRRC3 LPIN3 AOC1 SLC27A2 FZD10 BDKRB2 RAB38 NLRC3 HLX DKKL1 CIMAP3 PTGES FABP2 MPL UPK3B TM6SF2 MUC13 MEP1A HAL FABP1 CLCA4 TNNI2 ENPEP OVOL1 CIDEC TFF3 XIRP2 TSPAN8 EME1 AZGP1 LGALS4 MAB21L4 PHF11 RIPPLY3 PRRG4 KLK1 IL21R PRG4 PMEL GBP7 FAS REG4 EPHA2 AMDHD1 UROC1 TM4SF18 ZNF264 CHRNE GVQW3 COX6A2 FAM162B DPP4 GPRC5A TFF2 SPINK4 SLC15A1 CLDN7 EREG KRT8 PGAM2 ACTG2 L3MBTL4 SLC44A4 EZHIP KDM5D DDX3Y ABCC2 C2CD4A STEAP4 ABCC3 REM1 AQP9 JPH2 PROCR MARCO CCDC60 FOXA1 IL2RG FCRL6 MALL CDH17

Column: peerj-11-15231-s002.xlsx-specific-gene-Unnamed_2
Genes (223): DGKK RASAL3 TMEM221 PLEKHG4 TMEM61 IL7R CD52 TNFRSF18 SNORC DDX60 SBSN MYO15A CRB3 FGF20 ZC2HC1C BIRC5 CXCL10 HAO2 TMEM232 TAL2 MS4A7 ODAD4 PRLHR CCL19 CAPN13 NFE2 GHSR YBX2 STAG3 RAB19 TROAP MUC15 SAMD15 NLRP10 GPR84 TGM5 CDA ATP6V0D2 DNAJB13 SOWAHD ELANE FHL5 MTFR2 RHAG TMPRSS12 EXO1 TRIM72 HMGN2 FERMT1 ITGAD BPIFC PEX11G GLYATL3 PIK3R6 MT-ND3 LCN15 PRTG TFPI2 TMPRSS5 SLC22A31 FAM111B PLA2G5 ASPN BUB1B FBP1 SP8 LRRC17 PRTN3 EBPL ADCY10 NRL HOGA1 PDZK1IP1 MARCHF10 MYOZ3 OR2A25 SACK1G LRP2BP ALDH3A1 ASB5 GSX2 NPVF CDC20 CCDC33 SYT15 TNN CDCA2 TRIM38 SELL IKZF3 ALX3 STEAP1 CD300LG PLN SLC9A4 ASMT DMKN CLRN2 QTGAL CCDC42 VSX2 TMEM238 SPIN2B SEC16B CD244 CTSW QPRT SGCG KNL1 PPP1R3G KIF14 TMEM235 RHCG CCDC89 CFAP300 DNAH8 TRIM10 KMO E2F2 KLHL6 CATSPERT SH3BGR SETSIP ERFL KIF23 SPATA45 PADI4 NRN1L IL18 CHIT1 RETN PYDC1 OTOP2 LIPM OSGIN2 VILL LRRC36 MDFIC2 CACNA1F AXDND1 STRA8 DHH FOXL3 SLC25A21 SHBG MAB21L3 SLFN14 COL11A2 COX6B2 TMPRSS3 CENPU EIF4E1B PFKFB1 RASSF9 C1QTNF7 KIF18B METTL27 HMMR ABCA12 TBX21 EPB42 APOA2 ARHGAP36 ESPL1 FOXA3 GPR152 FCMR NR2C2AP TFEC NMS ALDH1A3 CDC25C KLHL30 FBXO5 SNX20 DUOXA1 OIP5 IRS4 ANKK1 HEATR4 EGFL6 TRIM14 MS4A15 KRT80 ZCCHC18 CACNA2D4 EGF EXD1 GSDMA COL6A5 PRG3 DUOX1 ERVW-1 MEI4 ADAMTS16 TRDN SAG CCDC180 PF4 SLC2A4 FAM229B TDRD9 MGST2 ARHGAP15 GTSF1 TAF7L KLHL41 GSG1 CD177 FGF18 ENO4 OR51E2 RGS22 ANKDD1B TTLL6 SPINK5 SHCBP1 PDE6C TSPAN32 GYPA MORN5 KIF20A B3GNT3

Column: peerj-11-15231-s002.xlsx-specific-gene-Liver
Genes (226): GRIN1 GABBR2 SLC12A5 CORO2B P2RY8 RRAD REG4 CRMP1 DCLK2 MEP1A KDM5D HECTD2 PROB1 NID2 SEZ6L GVQW3 PPP2R2C SLC22A1 SATB2 ZG16 MAPK10 SLC24A5 MUC17 SHANK1 ANKFN1 ANGPT2 TICAM1 PLET1 SCN2A PTGER3 USP13 PANX1 SGO2 QRFPR SYN1 ADAMTSL1 ZFPM2 HK3 SPHK1 MAPK4 PDZD9 ARMCX2 RBFOX1 NLRC3 SYT13 PADI2 SLC4A11 PVR CNR1 FHIP1A CARD11 ZIC2 MARK1 CPAP SI IER3 INA CRTAC1 IL1R2 ACSL6 GPR84 MEP1B MYH1 MID2 SV2B MSX1 PEG10 ZNF500 LHFPL2 FOSL1 CCL25 TMEM130 TRPV4 TFF2 PTPRR FABP2 WNT6 COCH PDCL2 MUC2 MOXD1 LAMC2 FABP6 PRICKLE2 PRR7 KCNS3 SRGAP3 CYS1 OIP5 TSPAN11 CNTN5 VAMP1 GIMAP5 FAT2 SOWAHA DIO2 ARMH4 PHGDH CTXND1 CALHM5 SEPTIN5 NFASC MREG DUSP18 SYT4 GSDME KCNA2 TMPRSS15 PHYHIP STMN2 CERS4 MAP3K12 NSG1 GPA33 OPHN1 KCNC4 CALN1 SRCIN1 NRSN1 SYP RUNDC3A NTRK3 RBP2 PADI4 CELF4 NPTXR RPL3L MIS18BP1 GPER1 CPO SPINK4 CCR1 POU4F2 FBXO2 CD244 HS3ST1 GZMK DCLK3 UCHL1 SLC17A7 AGR2 PANX2 ARRDC4 TTC9 TFPI SLC25A35 ABTB3 TBX19 CGAS FBXL16 ADAMTS12 PPFIA2 SCD5 OLFM4 KRT20 SLC4A10 GPRC5A SLC6A1 TH MAMLD1 BCL11B CHL1 MUC13 MYO3A CADPS CD40 NR4A2 EIF1AY DDX3Y SOX8 CNTN1 KBTBD6 GNG4 CCDC122 NRXN1 CD6 SPOCK1 ATP8A2 MELK ACOD1 NRXN2 GTF2IRD1 NEFM PLB1 RUNX3 ORAI2 BPIFA1 NMNAT2 SNAP91 LCN2 FOS LRRN3 CXCL6 UNC13A TMEM54 TFF3 MPZ TUBB3 AOAH HEBP2 PMEL SERPINB2 RSPO2 ALDH1A2 SCG2 SLC6A19 AK1 POU2F2 SYCP2 MTHFD2 SLC15A1 SLC6A17 MALL CLCA4 GLI2 GNAO1 ZIC1 NEFH MAPT GDF15 AK4 ENPP7 FGF23 TMEM59L NCAM1 PAIP2B

Column: peerj-11-15231-s002.xlsx-specific-gene-Unnamed_7
Genes (430): ERVW-1 SDK1 SPATA6L SLC4A3 PRKCG TMPRSS12 AFP COX4I2 MEIS3 KHDRBS3 DTD1 TLE2 MTFR2 CTRB1 LSM8 PDILT ADAM11 CNTN2 EPHB3 SP140L ERICH4 EEPD1 SHC2 PLGRKT TRIP13 LMNTD1 TMEM26 ADRA2A ZFP62 ZNF343 CCDC175 ALPK2 WNT9A IL10 ZNF23 TG RASA4B ARHGAP15 GABRA3 B3GNT3 SPEG FOXL3 INAVA PF4 SPINK1 CNN1 JSRP1 REPS2 CYSLTR1 SGSM2 NDST4 TNNC1 PLCD3 COL7A1 COL17A1 LITAFD ATG10 LMOD1 SLC25A33 PATL2 NTN4 JPH2 EFCAB5 CENPE EIF4E1B FAAP100 NEURL1 G2E3 B4GALNT2 VWA3A MNS1 SLC12A8 MSMB DNHD1 ZAP70 BDKRB2 SLC5A10 SERPINA9 ZNF365 DCK KCNMB1 ANKRD37 CA9 HAUS1 CLRN3 TRMT61B ZNF568 MYBPC2 GRM1 CCDC191 SYTL1 RGS12 MYMX PDE6G F8A1 DLEC1 ARL6 IHH AHSP EFNA5 SVBP DAGLA MTUS2 DYNAP COPRS NEMP2 SYCE1 HSD11B2 RAB34 ZNF521 TFCP2L1 FAM78B ADM2 TM4SF20 CCDC85A ZNF75A CFAP43 NCMAP ATL1 TPX2 ZNF613 BMX ITGA2B TLR8 POLR3G KLC3 ZNF227 TESC NLRP5 SAG PCMTD2 WNT7B SERPINB7 MOGAT1 RSPH3 GASK1A UPK1B DEGS2 IFT27 NREP CEP72 FPGT PLN SAMD15 TYMS RTKN2 OSR1 TM4SF18 STAT4 IGSF9B KRTAP29-1 CCDC181 EFCAB7 ATP10A SH3YL1 FRZB GLIPR1 SYT15 NLRP6 PDLIM3 TTC12 USH1C MUC5AC IQANK1 TYRO3 PNMA8A PAQR5 ZNF345 TBC1D19 ZBED5 FREM1 TNNT2 CFTR BAIAP3 ZNF541 DSC1 TSHZ3 MMP15 STPG1 CHST4 SMOC2 SHD MT3 FMN1 BPIFC NR0B2 RNF32 CLEC3A SPDL1 PBK CLEC3B IL15 PRKD1 FAM228B DDX25 ANKRD55 IL13RA2 MYOM1 NEU2 DIXDC1 TMCC2 NSG2 PRSS21 NEU4 HRC DNAI4 WDR97 GLP1R EFNA3 ZWILCH BCO2 TMEM169 MTMR11 TMEM240 ZNF470 PLA2G4B NEU3 SIM2 SLC34A1 RTP3 ART4 ADORA1 ZNF286A FAM187B COL21A1 TMPRSS2 P3H4 SCGB3A1 COL9A2 ZNF584 PRRG3 HES6 SCT GFRA4 PARP11 YBX2 TRAF5 CENPM PRSS53 FAM3B DNAH11 HACD1 ZNF697 KLHDC9 EFHC1 FERMT1 TREML1 PALM3 DEFB1 NFKBID CCL11 CDX4 MT-ND3 PPP1R14A SPC24 COXFA4L3 TRDMT1 LRP8 SEMA3B CCDC81 GRAP2 CD101 KIF19 TMEM125 NUF2 AK9 CDCA8 CA4 SKP2 DEF6 FEZ1 SH2D1B HMMR GCNT3 CCL4 IQSEC3 GRK1 EBPL NRTN MLLT3 KL GTSF1 ARL14 GAPT ALOX5AP ZNF226 PWWP2B DYRK4 ALDH3B2 CCDC92 ARHGAP22 WFDC1 ZNF419 HEPH CLDN15 ASB16 LRRK2 SYTL3 LRRIQ4 SLC2A11 SCEL CCDC27 ZNF567 RHPN1 ZNF34 WDSUB1 FBXO44 CALHM2 FABP5 SPC25 HJURP KLRF2 PCNX2 STYXL1 TICRR CCDC9B TUBB2B ZNF564 MGAT3 SEMA4F DNPH1 CCDC180 XPNPEP2 TMEM198 CACNG8 MUC4 RAD1 PRR36 BIRC5 MSI1 HEATR4 MSH5 CD3G TIGIT ZNF624 C19orf38 CLNK FLT3 MUC20 SASS6 FER1L5 SOX17 LAD1 TEX22 DPT MBOAT1 DSG3 IFITM5 SLAMF7 SH2D3A ZNF649 GPSM1 CCDC17 MELTF UCP1 MAMDC2 SLC24A3 ZNF684 LMTK1 SLC6A7 RHNO1 ZBTB32 TAF1B SPAG5 TOMM5 ZNF569 SLC51B RTL8A TTBK1 PSRC1 NAV3 NOS2 SLC6A20 GPR183 TRIM63 HTR5A TRABD2B IL18R1 NUDT18 RNF207 CCDC121 DUSP4 ARL11 FFAR4 FBLN7 GPR15 EPS8L3 RTP4 TRMT2B KRT7 CACNA1S RAB19 SPA17 RFLNA COL4A3 NME9 MTHFD2L PLA2G5 ZDHHC11B IL27RA GABRE ELMOD1 FRAS1 DISP2 CRACR2A ZDHHC23 TRIM66 CARMIL3 SPATC1L NFATC4 RSPH9 CLUL1 PDZK1IP1 MED12L KIRREL3 SPESP1 TRAT1 KIF15 GNB5 MST1R MAPK11 WDR31 CDC20 HECW1 XKR6 SLITRK2 SUSD4 HCST TSPAN32 KCNAB1

Column: peerj-11-15231-s002.xlsx-specific-gene-Unnamed_10
Genes (27): MEP1A CCL25 GPRC5A MUC13 MUC17 KDM5D ZG16 TFF2 DDX3Y TMPRSS15 MALL MEP1B PMEL RBP2 REG4 EIF1AY TFF3 SI CLCA4 BPIFA1 SPINK4 GVQW3 FABP6 NLRC3 FABP2 KRT20 SLC15A1

Column: peerj-11-15231-s002.xlsx-specific-gene-Unnamed_11
Genes (27): CCDC180 SAG SAMD15 BPIFC PLA2G5 FOXL3 FERMT1 MTFR2 MT-ND3 PF4 PDZK1IP1 ERVW-1 YBX2 BIRC5 EIF4E1B GTSF1 TMPRSS12 HMMR RAB19 B3GNT3 PLN SYT15 ARHGAP15 CDC20 EBPL HEATR4 TSPAN32

Column: peerj-11-15231-s002.xlsx-Liver-sex-biased_genes-Gene_name
Genes (1490): CIRSR COA5 PSMB7 RAB7A RAPGEF2 CIBAR1 SECISBP2L FMO4 AXIN1 RPL32 TXNDC11 RPL35 PSD3 CCDC39 THYN1 ATXN7 SELENOF CFHR5 SLC25A34 KAT8 MRPS14 IMMP1L DIPK1A TGIF2 CKAP2L ACP6 SHB ABCA1 PHF2 SDC3 SMARCA1 PFDN4 YTHDF3 ITPR2 SGMS2 THOC6 DYNLL2 LRP1 TMEM184B ZBTB10 UBTD1 TRIM38 ATN1 MRPL50 STOML1 TRAPPC2 HSPD1 ELMO1 EGFR EEIG2 AFF4 MRPL11 FBXW5 ARL5B UQCRQ GAS7 MCCC2 NOTCH2 OGT RBM27 DENND1A PARK7 FOXO1 ZBTB8A TAB1 BABAM1 HNMT RPS2 PEX11B RC3H2 NKIRAS2 PSMB6 UTP18 VWA7 CLC MIX23 DSE KMT2C MRPL34 COX7A2L ADA2 CKS2 ZPR1 CPD COPS4 PHACTR2 LEAP2 NAE1 ACER2 TRIAP1 HINT1 RPS16 HES4 COX16 SMAP2 ZFR PATL1 ZNF213 TBCA AKAP13 GLRX5 NKAP GREB1L RPS7 NFAM1 CCR2 NDUFA12 ATF3 UQCRFS1 NDUFAF8 LPIN3 RPL38 OSBPL7 CNOT1 ATP6V0A1 SOCS7 PDE1C CDYL SRGN SEC14L1 EXOSC5 CDHR5 TAMM41 EPAS1 SLC25A25 ATP5F1D WSCD2 GMFB SERPINB10 JAK2 EFCAB3 THRB LIPT1 SSR4 NCOA6 DQX1 FAM107B NR5A2 SAP18 EMSY NTAN1 NOXA1 HTT TMEM50A KIF21A DYNLT2 MRPL13 FDX1 SDR39U1 RPL10 PRDX6 MBNL2 UQCC3 ACSF2 SNED1 BRPF3 BAP1 FOXO3 RGS14 FLACC1 RPS20 CD19 FGF1 USP32 FIGNL1 SNAP25 RBPJ CAPN2 MROH1 ZNF609 MFSD12 POLR2G TTC39C BRD10 VBP1 SLC39A14 FAM204A MRPL42 HHIPL2 AURKAIP1 SH3D19 BRAT1 EBP TMEM25 RPLP2 RPL27A RPS17 JRK HYKK B3GALNT1 MRPL47 UBAP2L FMO5 EFNA2 MRPL18 NR1H4 SREBF2 STAM EIF3K KLHDC7A ZNF275 EXOSC8 TMCC3 DCTN3 RNASET2 IGFBP1 ATP5PD PLIN5 ULK3 PFN3 PTP4A2 FOSL2 SLC38A2 SFXN2 SMIM20 PPM1G COX14 ZSCAN4 RPL26 WAC TMEM205 CEP20 RBPMS2 BTG2 SLC44A4 SORBS2 ARID1A FDX2 STRIP2 SEC61G ADAMTS9 PET100 SAFB2 RPL30 NUP153 ANKRD52 CEMIP2 ASIC1 RCN2 PLEKHM2 COL5A2 UQCC4 ANGPTL4 PLCB1 MLH3 NGLY1 DHX33 CLCN2 DPCD ERI3 COMMD5 STK10 THOC3 ATP6V1H SRRM2 SYCE2 ATG14 RNASEH2C SVEP1 ITPRID1 FANCE SPCS3 INPP5B MRPS6 MRPS11 ARMCX5 ETS2 S100B RPL27 DOT1L UQCRH SLC45A4 TPM4 JUN KYAT3 CLTRN SLC41A1 AP2A1 CCDC159 ARHGAP29 ANKRD23 GIMD1 WDFY3 STRN PHPT1 TUBGCP5 TRAPPC4 SURF1 UBA52 CAMLG PEAK1 NDUFS7 TIMP2 NDUFS6 IGBP1 TMEM208 SCLY SLC6A8 ACVR1C TRAPPC13 FAM135A JAK1 NAGK ZFHX4 CA11 KRTCAP2 DUSP8 DIP2B RALGAPB EIF3M TCEAL2 SDC4 NUP98 KLHL17 UQCC5 WDFY4 ATP23 SCN2A KIF13B WDR11 PANK2 MED30 NFKB2 CLK4 RPL7 RPS23 GALE NSMCE4A MRPL21 BEX4 PFDN5 RASGEF1B RHOB LIMD1 TMEM97 MAP3K7CL PLA2G12B ATP5MK CHRM2 USP24 HMGXB3 TMEM87B ARID1B COQ2 TJP3 MICOS10 RPL12 BCAS2 RAD54L2 SDC1 ARHGAP35 RBM45 SPEN CAMKMT DECR2 CETN3 NDUFB8 RPS27 PAAF1 NTN1 UBN1 IGF1 AGMAT BMAL1 ZNF783 TULP4 NFIX MRPL27 ZSWIM8 RASSF2 SNRPG JCHAIN ZRANB2 ATP5MC3 SSBP1 PDE4B TSC22D2 SULF2 ATP5PF CCDC167 WWP1 INTS1 SLC30A7 ACTB TRA2A USP20 PLIN2 SP1 PZP COXFA4 MYNN BROX CEP170 FAM32A PLAAT4 TMOD3 MLXIPL COX5B SAMHD1 SLC7A1 CCDC152 MRPL19 PIN4 ZNF554 EGR1 UNC93B1 PTRHD1 PEX3 DUSP6 IL6ST SPCS2 NAT1 STAT5A PRDX4 COPS9 COQ5 VCL SH3TC2 PFDN6 RPS15 USE1 USP22 SERPING1 CEP170B MAP3K5 PEX12 HACD3 REV3L COX7B NDUFB5 DTX2 MT-ND4 PPP1R3B SLC67A2 FAM168B WASHC3 ZNF248 CYBB KYAT1 RBM5 TMEM145 PPP1R35 TMEM101 HNRNPA1 AKIRIN2 DDO TSPO PPP1R10 HEMK1 FAU RPS24 NDUFC2 IFT25 ZFAND5 ARIH2 NDUFAF2 SPP2 SOX6 YWHAZ STX16 TRMT61A SNRNP70 PGGHG RPS14 HBB AOPEP NR4A1 ZNF689 CCDC28A GGT1 CC2D1A TOR1AIP1 LRRC8A PPM1D MRRF GJB2 TM4SF4 CREM AMPD2 TEFM CMIP UBAP2 ZPBP CCDC9 HTRA2 RCN3 HSF2BP VAMP5 SCAF4 NCOA4 POLE4 SGK2 NUDT2 TMEM218 GATAD2A SLC25A3 CARD9 NEIL1 SESN2 MT-ND1 TMED8 NFIA ENY2 MTX3 BUB1 CSF1R COPG2 MAPKAPK2 AKIP1 ZNF236 MRPL36 ZEB2 MALSU1 LSM3 ANKRD28 USP53 RPL31 TNFAIP2 ETFB SUMO1 MYO9B NCOA2 PPP1R7 RPS27L NCOR2 MAP1A INSR TBL1X SEC31B ILRUN SLC35A5 NDUFS4 HELZ2 CDK5RAP3 UBD DENND5A IER5L TADA2B TOP1 GRK2 NDUFB9 CCDC12 ATP5PO WWC3 TEX30 UGP2 SEPSECS PRICKLE4 MRPS23 MYH9 TST LSS SNRPD2 RPS28 TNIP1 HDAC3 WAPL SLC38A1 SRI F13A1 AMN COQ6 UBC ATP5IF1 MTG1 SLC25A26 NDUFA3 PTPRJ MCTS1 ATP5MJ CSK MSN CTSA SRF TRAF4 TNFAIP1 MEX3D AKR7A2 CYP2A13 GAB2 COX15 LRP10 POLR2I CDK7 DEPDC7 GOLT1B AGO2 RBP1 ZNF358 ZRANB1 PXYLP1 SPRY4 IRS2 MYH10 RAB12 PTPN1 CHCHD2 STX12 BTF3 CETN1 UBE2QL1 KLF4 CCNC UBR4 RPL24 DERL2 SLC39A1 IQUB HNRNPA3 APOD OCEL1 GALK1 MIDEAS VEGFB MTX2 SAMD4B MED7 UBE2Z EGLN3 PER1 FOXK2 LYPLAL1 SGF29 MRPL51 NDUFA2 ATP7A ATP5MF STEAP4 RMDN1 RPS10 ZDHHC5 MT-CO3 CCNYL1 SYNDIG1L RPS6KA3 FGR TPR ABCC11 CHERP RAB30 MED13L CMC1 SUPT6H NIN CLEC16A SORBS1 CHD8 SMG9 FAABTP GSTA4 PON1 RPS21 HYCC2 SEC61B TPD52L1 ATP5MG SMG7 RASSF4 PPARD FGFR4 POLR1H RPL39 IL18 FKBP3 MTG2 ARID2 MAP2K6 SESN3 MED4 LECT2 MAIP1 MRPL33 CDK10 BLTP1 SUCO SAP130 PPM1K TBC1D20 TPP1 RPL29 TMEM63B PSMG4 HSPB2 B4GALT3 FXYD1 GMNN ZNF217 ZFP91 MRPL20 HIF1A ELP2 SMCO4 ZNF256 NSDHL KLHL23 RPL11 PHF12 ZNF32 ANAPC15 ATP6V1F TNFRSF1B SLC16A7 COL26A1 GATAD2B RND3 YIPF2 RMI2 ZSWIM4 ATG2A MAP4K4 MXI1 SOCS3 TAF10 L3MBTL1 TMEM160 MPHOSPH6 APC TXNRD1 BDP1 THAP5 TBC1D9 CFAP46 UQCC6 KIF3C LOX MICAL2 RFESD TAF15 CBL HIBCH MOB3A GSTM3 GADD45G SARM1 ABCB4 AFM MT-ND6 MAN2B1 PPFIA1 TMEM259 MED11 MYL6B FLOT2 RPS12 TJAP1 SDR42E1 SLC12A6 YPEL5 CLYBL SIK2 MRPS33 SLX9 MOB2 TJP1 PRXL2A ZFP36 STX8 HPF1 ADGRE5 UXT ANXA4 DAPK1 TMEM59 MRPL23 CYP2E1 D2HGDH GIT1 ARHGAP25 MECR GLIS3 MED13 PTER INO80 KIF16B FAAP20 IFNAR1 C1GALT1 MGAT4D WASF2 COA6 IER3IP1 NDUFS5 MYO1D IDNK SERPINA12 SNX29 NOS3 GNG5 CIRBP ATPSCKMT CSF2RA RREB1 MGMT LNX2 CYB5B OLFML2B CLMN RIN3 PTP4A1 ETFA JCAD PRKAG3 ZNF276 SMARCA5 RPL37A SLC31A2 ERC1 KLHL15 MYL6 DCXR ERRFI1 HINT2 RPP30 DEPP1 NDUFB2 C2CD5 TNRC6B POM121C CDKL1 POR RELL1 HLA-DMA STAT3 RFLNB RNF187 LAMC3 COPZ2 C4BPB NDUFA7 PRKCD AMIGO2 RASAL2 ATP5F1A MBP RPS3 HDHD3 NDUFA9 NDUFA13 PSMB5 ZCCHC14 PPP1R15A PSMD8 CNIH1 TGFA FBXO10 ANKRD17 NDUFA6 CST7 MTCH2 CXCL16 CYCS MED22 PRDM4 RPL36 RPS3A PBDC1 TTR LSM7 ANK3 GLT1D1 CYP51A1 NDUFAF5 FST PSMC2 MICOS13 ZNF658 GOLT1A TSPAN15 POLR3GL TRAPPC12 METAP1D MVP PSMA2 GOT1 MIEF2 ATP5F1E SLC35B3 ZNF185 ZDHHC1 ADPRM ACVR1B CALCOCO1 PUM1 POLR2F GPX3 LBR RFC3 IL1R1 ESD CMTM7 SETD7 RPL5 HIPK3 EPB41 ZNF354A BOD1L1 JRKL POMGNT2 TRMT10C NPAS2 FN3K ECE2 SGPL1 UBALD1 ATOX1 CIC ATF7IP OASL RPL35A KIF5C PLCE1 CYP8B1 DDIT4 ACP1 COX6B1 E2F5 MT-ND2 ZNF787 VMA12 SYCP1 PTMS PSKH1 LTF INPP5F RECQL4 PKD1 SLC23A2 NDUFB4 CCND1 DNAH2 FDFT1 CIB1 TNRC6C AGBL3 TRAPPC2L ZFHX3 EEF2 SMIM30 NATD1 PRKAR1A LDHB NUDT7 TIMM10B EGR2 GBA3 RPL23A FASTKD5 TMEM238 RPL18A SYMPK PTS QRSL1 SRCAP TATDN1 HMBOX1 SLC60A1 TARBP2 NUDT5 FLVCR1 ZZEF1 SNAP23 PELI1 HMGN5 SLC5A2 ELF1 APOC4 SERF2 UPRT MGST1 RPL9 ZNF283 NDUFA8 BTK PNPLA2 DAG1 HMGA1 EXTL2 PSMB4 BCL9 NDUFAF6 CHURC1 HMGB2 TMEM18 TMEM126B CDK1 MGST3 SRSF6 EPS8L2 SELENBP1 CARM1 NFKBIA GFOD1 ACTG1 PTPRF CHCHD10 SLC22A13 BCOR AKT2 ATP6AP1 AMZ2 SLC22A5 ASPG ZNFX1 PTPA NTPCR AKR1A1 RHOBTB3 DUSP5 CPQ RPL18 ATP2B2 MSI2 FBXO11 OXSM ADAR ZFP57 MAB21L3 MRPL2 ELOF1 ZNF565 ADH5 SLC16A1 ATG5 XPR1 RPSA CAMSAP2 SRRD RANBP2 KDM3B TMEM147 USP31 IL1RN SCML1 ANAPC13 ZXDB MRPL43 ATP5MC1 WNK1 RPL17 TOB2 TUBA1C KCTD10 TAF11 ABHD10 ITIH1 CSF3R IFRD1 CEBPZOS PPP2R5D FAIM2 MED21 SUGP2 MGARP MRPL39 ARL4D ABCC10 GAREM1 PSMB3 EFCAB11 CHD4 PAXIP1 RIOK2 CRKL PREX1 STX11 NCKIPSD NIT1 LAMC1 OTUD6B UNKL TGFBR3 ZYX THRSP NEDD8 COX20 COMMD6 BCL7B PEBP1 SPTSSA TRIB1 ABL1 TFR2 RPL22L1 TMPRSS7 ITPA BCR DNASE2 IL13RA1 CDKN1A RPS9 MCM10 UQCR10 ITPRIP DAB2 RPL22 CDH5 ZNF333 HUWE1 USP54 MRPL54 HSD17B8 MAST4 DVL3 PLXNB2 JAML EXOSC7 PTBP3 TMEM167A ELL2 RPL13 CLASP1 NDUFB11 COX17 CLUH SLIRP ERG28 DBNDD1 ZBTB38 PRSS36 MIDN RPL23 POP5 NTMT1 ZNF181 KMT5B MRPL3 POLE RAMP1 RPS5 VDAC2 MCEE ZNF574 TUBB ILKAP STX1B ATP5ME HNRNPA2B1 RPAIN ZNF772 RSRC1 ATP2C1 TMBIM4 CADM3 IGFBP2 DACT2 RPS25 ATG16L2 ZMIZ1 HYPK R3HDM1 RGL2 RPS29 RFXAP TM2D3 SAP30 PTPRE NME7 PHLPP1 GTF2H5 TRIOBP ATP2B1 ESPL1 APBB3 CSKMT GSTO1 CALHM6 COX7A1 TNRC18 VMP1 TMED1 HIVEP2 TXNDC17 DZIP3 ALAD XPO6 GK5 MMAB BRD4 SNX7 ZFP36L1 CISD1 VPS26C PLXNA4 TRIM68 NADSYN1 TAAR1 WNT2 PDSS1 PPRC1 SNRPA1 SEMA6A MAPK1IP1L DRC4 RAB17 SAT2 SERF1A STX2 CLOCK SNRPC ZNF592 CREG1 CXCL2 SEM1 LYAR EIF5A ST3GAL1 EFTUD2 PPCDC CEP76 TMEM14C RPS18 GHDC ERICH3 C1D KLF6 DIPK2A SKI FBXL2 DBI CD22 TYK2 CLMP RPS13 HMOX1 CMTM8 ARHGAP1 COPS5 TAOK1 MRPL52 CCDC6 AP2S1 TARDBP ATP13A1 DERA SBNO2 TIMM17A RNF19B GMFG NDUFB10 FOLR2 FOXN3 FTCDNL1 ALDH2 YAE1 PRR15L PROX1 MYO1C PPFIBP1 COX5A MAP1B UCHL3 C4A MAN1A1 PSMC6 HARS2 NR1I2 RELB NFIC PRKN TMEM126A CHSY1 PTPN23 RALGDS TXN IGSF11 ACTN4 RGS8 SIN3A REL FTCD TJP2 TAB2 GLRX2 NEDD9 WDR41 BCL9L HSD17B2 PRDX5 RASSF1 RNF44 ERP29 MCMBP C2CD4A AP4S1 STK40 COLGALT2 FAM162A SPDYC TECR PNISR LGALS2 KIF1B MITF SLC16A10 SPACA6 TCF20 CREBBP ZNF383 RBIS PABPN1 TBC1D7 VKORC1 ASCL1 IQGAP1 NF1 CD163 NACA DMAC1 METTL6 APOA2 S1PR2 RARS2 LEPR HNRNPH1 RTN4IP1 BORCS7 CCDC107 NME2 HMGCS2 PPME1 LAMTOR5 JKAMP GSK3B BDH2 DAZAP2 APOC1 CHST7 PCBD2 BLOC1S2 GARNL3 CUTA PEMT PABPC1 ETHE1 SH2B3 WDR1 LYRM2 HDAC4 SNTB1 POGZ OTUD7B MGST2 PER3 MEF2A PLD3 TP53INP2 GPAT4 RPS8 RC3H1 SPON2 BCS1L SELENOP EP300 SMDT1 MRPL14 MTSS1 EDA UQCC2 MAGOHB WSB1 F12 IL33 RPL36A TOB1 VCAM1 MIER2 RAB14 FBP1 MIER1 BOLA3 SMAD1 H2AZ1 MRPS28 MYH14 CPEB4 YEATS2 NUP62 PAFAH1B2 AFF1 ZSWIM7 NCAPH2 SRSF11 TNFRSF1A CCDC102A SLC39A8 SHBG COMMD3 GDPD5 ADSL RNASEK PSMA7 SPECC1L TMEM67 ABCA7 MAP1LC3B NFATC3 PDGFA INPP5D TLE6 RAP1GAP RACK1 SPTBN1 RPS19 TRMT112 NDUFA1 SENP2 SNRPF CEACAM1 LY75 MACROD1 SH3GL1 RDH16 TYMP NDUFB1 NUMA1 FIGNL2 ART1 TOMM7 TTC39B ANAPC11 ANKRD11 TMEM70 PML PLBD2 CEBPA QPRT RBM38 MBD3 PEDS1 RTN3 DUSP16 PDCD5 RPL34 MRPS18C MRPL9 NAPA PRELID2 CHPF DUSP1 DNASE2B ASH1L CTNNA3 SSH2 ELF4 CLCN1 POU2AF3 RORA SIK3 DENND4A PHYH RPL21 PLEKHM1 JPT1 UNC50 SPR FAM193B RNF126 RAB5IF LAMTOR4 TDRD12 RPS27A KBTBD2 PFDN1 CYLD DCP1A TRAPPC6A FMC1 EREG PAQR7 RPL37 TGFBR2 GABARAPL2 HIPK2 SUSD2 NGEF FBXO34 COX6C PLEKHG1 HIPK1 VPS25 NSA2 IFTAP SDHD TMEM60 SELENOM WDR72 TARS2 NFE2L2 PPIA ATP5MC2

Column: peerj-11-15231-s002.xlsx-shared_sex-biased_genes-Unnamed_0
Genes (725): SFXN2 MED30 BCL9L USP32 NAE1 NDUFA8 ZFAND5 ABCC10 GABARAPL2 RNF187 OGT UBR4 MED13L JKAMP LSM3 ABL1 SMIM20 PREX1 ZNF787 AXIN1 HIBCH TNRC6B TMED8 DMAC1 MRPL33 ART1 PAXIP1 RPS24 RTN4IP1 BORCS7 PCBD2 IGBP1 SAMD4B HNRNPH1 FOSL2 LAMTOR4 HIF1A CIC GLT1D1 LOX BDH2 NGEF ZFP57 ATP5PO MAP1LC3B LAMTOR5 HARS2 ZNF565 SLC35A5 ANGPTL4 UQCC6 COX6C SLX9 PPP2R5D HYPK ZNF783 RPS8 SDR39U1 ILRUN CEBPZOS RPL27A CTSA ZFR ZFHX4 MITF JAK1 EIF5A TMEM14C RNF44 SNRPG RBIS CEP170B SELENOF CCNC MRPL18 RPL27 RPS12 ZNF276 IL6ST RPL11 CYB5B SERPING1 RPS27 FBXO10 IMMP1L CCDC12 RSRC1 SCAF4 TMEM97 KRTCAP2 ZXDB SH3GL1 ATP6AP1 KYAT3 PTPA ITPA VWA7 NFIA COX7A1 ARID1B TECR SMDT1 TMEM167A UTP18 ABCB4 COX7A2L HHIPL2 NUDT5 PSMC6 ATP5IF1 RPL32 ZRANB2 TMEM259 MRPS23 MBNL2 HBB SRF RPL22L1 TBC1D7 TGFBR2 SIK3 ADPRM LDHB CSF1R NDUFA3 RFESD NCKIPSD EFTUD2 PSMB4 TM2D3 MRPL14 COX6B1 AMIGO2 SNRPC SMAP2 PTPN23 ARID2 TNIP1 MT-ND1 KIF5C ATP5PD HEMK1 DHX33 LRP1 SREBF2 VMA12 TBCA TFR2 NGLY1 GLRX2 POLE4 VPS26C THOC3 GIT1 PPIA CHST7 WSCD2 CYP51A1 RAB7A PATL1 DUSP6 NDUFA7 NUP62 TUBGCP5 CLC TEFM SEC14L1 PLD3 PNISR HMGB2 UBE2QL1 SPACA6 SLC35B3 CMC1 MRPL13 ATG2A TMEM70 PML NACA TMEM67 RPP30 SULF2 PFDN1 WDR11 ALAD MRPL2 DERL2 ZMIZ1 CCDC39 PSMB3 HNRNPA1 CDKN1A PSMA2 PEX3 WNK1 ATP6V1H NKAP APBB3 COX15 ZPBP MAN2B1 WAC TMEM60 AMZ2 SEC31B BTK ARHGAP35 S1PR2 DUSP1 WDR1 HTRA2 TAB2 COMMD3 PABPC1 MEX3D R3HDM1 C2CD5 MSI2 TIMM17A SHB NDUFB8 ZNF592 PRKCD ZNF658 SLC39A14 CLMN ZNF248 FBXO34 PRICKLE4 GATAD2A UGP2 TOB2 PSMB7 AGO2 HIPK1 ABCA7 UBALD1 PPM1K IFT25 TJP1 HUWE1 MT-CO3 TMBIM4 TOR1AIP1 PET100 RMDN1 RHOBTB3 FDX1 GMFB L3MBTL1 XPO6 NCOR2 SSBP1 ATP5MG RPL23A ELOF1 ZYX RPS17 PTBP3 ATP5MK CFAP46 AKIP1 CIBAR1 DVL3 ATP5MC1 FOXN3 SRI ESD WWP1 IL13RA1 PNPLA2 MRPL19 PPME1 EGR1 TMCC3 NFKBIA MRPL36 MRPS14 ATP5F1E MICOS10 BRPF3 MALSU1 ACER2 ATP5ME JAML RAPGEF2 ARIH2 SMG7 RPL31 NCOA6 EMSY SLC25A26 SLC16A1 HNRNPA2B1 POLR1H DAG1 CC2D1A BTF3 HPF1 COX14 INTS1 NDUFA1 MRPL43 ABHD10 TUBB SLC22A5 ZNF354A METAP1D CAMKMT RPL35A ATOX1 TRAPPC4 COPS5 TMEM50A FBXW5 PEBP1 SDHD NDUFB5 PABPN1 NDUFS5 STX16 ZFHX3 SNRPA1 GSK3B HMGXB3 HMBOX1 RPL9 CDK10 SUMO1 UNC93B1 CLASP1 FDX2 VDAC2 RPL37A MAP3K5 HINT2 CEP20 CDKL1 AOPEP EPAS1 TRMT61A FAM32A ELL2 TAF15 RPL34 COMMD6 NTAN1 MYH14 MLH3 ELP2 COX16 POP5 MROH1 FLOT2 POLR2F SLIRP AKIRIN2 PPP1R35 PDCD5 MRPL51 COA6 SPECC1L DIPK2A BROX PHF2 YAE1 B4GALT3 ZNF181 UPRT MRPL9 RASSF4 YIPF2 HNRNPA3 IER5L RPL24 CYCS TRAPPC12 RPL18 DNASE2 NEDD8 RAB12 JPT1 CPEB4 DUSP8 GHDC MRPL3 NDUFAF5 LRP10 PSMD8 MXI1 TPP1 PAFAH1B2 HIPK2 RIOK2 BOLA3 OCEL1 COA5 FAM107B UNC50 CD19 FOXK2 UQCC2 ERP29 CETN3 NUMA1 MRPL42 RPS27A ETFA RTN3 B3GALNT1 UBN1 NFIX WSB1 DYNLT2 PIN4 MED21 NDUFC2 TMEM218 NDUFA13 MAP1A ZSCAN4 NDUFAF2 RBM5 CARM1 RPS3 TARDBP STX1B NME7 CFHR5 STK40 CLK4 PFDN6 ZCCHC14 SIN3A SAP130 PRDX5 UQCR10 VPS25 RPS23 ATP23 NDUFA9 SPCS2 GSTM3 MT-ND2 TXN RPS21 TADA2B PRKAR1A MGARP ARID1A AKT2 RPS28 KLHL23 RPL29 TOB1 PUM1 FN3K PHF12 BCL7B SRSF6 ZPR1 FAM193B TMEM63B IGFBP2 ZSWIM7 ZFP36 D2HGDH GAB2 EEF2 PPFIA1 TMEM18 CHURC1 SLC41A1 FXYD1 SRCAP PEDS1 TRIB1 MT-ND4 COPS9 HINT1 GALE SPTBN1 NDUFS4 UBC ADH5 FIGNL2 ZNF689 ATP6V0A1 PTMS TBC1D9 RARS2 SDC4 SAP30 MSN PSMC2 SPTSSA COPS4 ITPRIP POMGNT2 SEM1 LRRC8A TRIAP1 RPS29 CTNNA3 MICOS13 ACTB NCOA2 MEF2A HACD3 MAIP1 BCR CADM3 MTX3 NTPCR LEPR SKI TRAF4 TRIM68 MT-ND6 PTS UBTD1 EPS8L2 ERG28 HTT MCEE SSR4 TRAPPC13 MTX2 ACTG1 ATPSCKMT MPHOSPH6 ATP5MF PLEKHM2 RPS13 AP2A1 ZNF358 TP53INP2 RPL17 LYRM2 DPCD YPEL5 NDUFB11 ZNF256 TRA2A ZBTB38 SELENOP NEDD9 ERRFI1 RALGDS CCDC167 MCCC2 FBXL2 GSTA4 LSM7 SLC25A3 MGST3 BLOC1S2 ZFP36L1 NDUFA2 MYH9 NPAS2 DAZAP2 PPP1R15A NOTCH2 CDH5 MOB3A UBAP2L MTSS1 CDK7 CPQ ARHGAP1 MIDEAS SNRPD2 ERI3 NFE2L2 ATG5 RPL10 CISD1 SEC61G CLEC16A ATP5F1A GSTO1 NSMCE4A ZNFX1 COX5A PLEKHG1 FIGNL1 PDE1C HNMT MYL6B TBL1X USP22 TATDN1 FAIM2 ATP13A1 UQCRQ RBM45 DIPK1A CCNYL1 SNRPF BEX4 SCML1 ERICH3 MYL6 USE1 EBP USP54 GMFG PHYH PRDX4 CLUH ZSWIM4 KDM3B AGBL3 TRAPPC2 NAPA SMG9 INPP5D RPL30 USP53 MAGOHB PLBD2 MED22 ELMO1 ERC1 TAF11 H2AZ1 NEIL1 TAMM41 POGZ TOMM7 ECE2 SLC5A2 ZNF772 ANAPC13 TAAR1 NDUFB4 ANKRD17 CHD8 COX17 SDC3 PEX11B JRKL VBP1 HSD17B8 CHPF TMEM87B METTL6 FMC1 ULK3 BRD4 SRSF11 COX7B HSPD1 RPL38 RPS20 RPL37 CHERP TNRC18 ALDH2 MRPL11 SEC61B PHLPP1 ZBTB8A PPARD RAB14 NAGK FAM162A MRPL52 TRIOBP TMEM184B SUGP2 UBE2Z POM121C RNASEK ZNF32 SNRNP70 ASH1L RPS19 MYNN FKBP3 FBXO11 MRPS18C UQCRH AMPD2 CIRBP RCN2 NDUFA12 NUDT2 PPP1R10 ATP5MC3 CREG1 GRK2 CREBBP ZNF574 PER1 WDR41 ZNF236 MVP PHPT1 RPL7 MRPL23 TXNDC17 IER3IP1 PBDC1 SSH2 HMGA1 ATP2B2 THAP5 ILKAP TMEM126A DBI BAP1 SMIM30 FDFT1 RPL39 APOD GMNN TMEM208 DYNLL2 CCDC9 PPCDC RPL23 GOLT1B TMEM147
